Paper: PMC9605087
Source: Rummagene, which extracts columns of genes from supplementary tables. Genes are given as human symbols even where the study used another organism, and not in the table's order.

Column: jpm-12-01618.nxml--Subject
Caption: the HSC and cord blood registries. The results of this analysis are reported in **Table 3**  Frequency of the patients’ HLA phenotypes in the world population. The table displays the number of individuals with ten matches at five HLA loci for each patient. The definition of these numbers allowed us to calculate the frequency of the patients’ HLA haplotype in the world populationSP1SP2SP3SP4SP5SN1SN2SN3SN4SN5SN6
Genes (17): CCDC88C, CLCF1, CYP27A1, DVL1, ESR1, HACE1, MSR1, ORAI1, PRKDC, SERPING1, SLC38A3, SLC38A5, SP1, SP2, SP3, SP4, UGT2B17
